Source: Rummagene, which extracts columns of genes from supplementary tables. Genes are given as human symbols even where the study used another organism, and not in the table's order.

Genes (41): TAFA2 AKAP6 CNNM2 CDH9 CAPN5 PTPRB PASK GRIN1 NCOA2 TWF1 KMT2E GMDS CCDC39 INPP4B TMCO1 SLC33A1 ATP10A TSN CDKL5 RAD51B ATRNL1 ARID1B FOXP2 MACROD2 GABRG2 KCNH7 IPO5 TMEM131 CD8A RSF1 STRBP KLHL29 FOXP1 CACNA1B ZNF804B DDX25 TMTC4 SYNE1 TOPAZ1 MYH11 NALCN
Column: 12711_2018_384_MOESM3_ESM.xlsx-Sheet1-Unnamed_5
Caption: DM between HFH and LFH females (FDR adjusted p < 0.1) [see Additional file **3**]  Additional file 3: Table S2. Sex-specific differentially-methylated (DM) windows. The MEDIPS analysis yielded 66 DM windows in males and 66 windows in females at p < 0.1. The log fold changes (logFC) were obtained by using highly fearful birds as reference in the MEDIPS analysis

Paper: PMC5880090
